Paper: PMC8617028 (part 1 of 2)
Source: Rummagene, which extracts columns of genes from supplementary tables. Genes are given as human symbols even where the study used another organism, and not in the table's order.

Column: 41467_2021_27018_MOESM5_ESM.xlsx-signature_genes_TAM_subsets-Supplementary_Data_3_Signature_genes_of_each_TAM_subset_Related_to_Fig_2
Caption: (classical CD14+ and nonclassical CD16+ monocytes) and five TAM subsets (Fig. 2a, Supplementary Fig. **3**)  Supplementary Data 3
Genes (99): ACTB, ACTG1, ACY3, ADORA3, AIF1, AMBRA1, APMAP, APOO, ARHGDIB, ARL5A, ARPC1B, BAIAP2L1, BIN1, BTF3, C1QB, C1QC, CAP1, CD74, CFL1, CHCHD3, CIRBP, CX3CR1, CYTL1, EEF1A1, EEF1B2, EEF1D, EEF2, GPR34, GSN, HNRNPA1, IFNGR1, ISCU, ITM2B, LIPA, LST1, LY86, MAMDC2, MECOM, NACA2, NBEAL1, OOEP, OTULINL, PLD4, PLEKHA7, PSAP, RGS10, RPL10, RPL10A, RPL11, RPL13, RPL13A, RPL14, RPL15, RPL19, RPL21, RPL23A, RPL27, RPL27A, RPL29, RPL32, RPL35A, RPL4, RPL41, RPL5, RPL6, RPL7, RPL8, RPS13, RPS14, RPS15, RPS16, RPS19, RPS2, RPS20, RPS23, RPS24, RPS25, RPS27A, RPS3, RPS4X, RPS6, RPS7, RPS8, RPS9, RPSA2, SARAF, SEC11A, SLC25A6, SUSD3, SYNDIG1, TMSB4X, TPT1, TREM2, TUBA1B, TXNRD1, TYROBP, VSIR, YWHAH, ZNF652

Column: 41467_2021_27018_MOESM5_ESM.xlsx-signature_genes_TAM_subsets-Unnamed_1
Caption: (classical CD14+ and nonclassical CD16+ monocytes) and five TAM subsets (Fig. 2a, Supplementary Fig. **3**)  Supplementary Data 3
Genes (93): ABCC4, ABL2, ARHGAP26, ARID5B, B3GNT5, B4GALT1, BCL2A1, BHLHE41, BTG2, CCL2, CCL3, CCL3L3, CCL4, CCL4L1, CCL5, CD69, CD83, CD86, CDKN1A, CH25H, CITED2, CREM, DOCK4, DUSP1, EGR1, EGR2, EGR3, ELL2, EPB41L2, FAM53C, FOSB, GADD45B, GBP2, GNA13, H3-3B, IER2, IER3, IER5, IKZF1, IL1B, IL1RAP, IPCEF1, IRAK2, JUNB, KLF2, KLF6, LIMS1, LPCAT2, MAP4K3, MCF2L2, MCL1, MYO1E, NEDD9, NFKBID, NR4A1, NR4A2, NR4A3, OLR1, OTUD1, PDPN, PEAK1, PLA2G4A, PPP1R15A, PRKCH, RAB31, RASSF5, REL, RGS16, RHOB, RILPL2, RUNX1, SERPINB9, SGK1, SKIL, SNX9, SOCS6, SPP1, SPRED1, SRGAP2, SRGN, SSPN, ST6GAL1, ST6GALNAC3, STK38L, SYNDIG1, TAL1, TASL, TEX14, TIPE3, TMEM52B, TNF, TRIB1, TSC22D2

Column: 41467_2021_27018_MOESM5_ESM.xlsx-signature_genes_TAM_subsets-Unnamed_2
Caption: (classical CD14+ and nonclassical CD16+ monocytes) and five TAM subsets (Fig. 2a, Supplementary Fig. **3**)  Supplementary Data 3
Genes (95): ABCA1, ACSL1, AHR, AKAP13, ANXA1, ANXA2, ARHGAP18, ARL4C, ARL8B, ASAP1, ATP13A3, ATXN1, BCAT1, BCL2, CADM1, CD163, CD44, CDK14, CFLAR, CTNNB1, CTSL, CYRIA, DAPK1, DPYD, DRAM1, DSE, EPB41L3, F13A1, FCGR2B, FCHO2, FKBP5, FMN1, FMNL2, FNBP1, FNDC3A, FNDC3B, FNIP2, FOSL2, FOXO3, GPNMB, HIVEP2, ICAM1, IQGAP1, IQGAP2, ITSN1, JARID2, KYNU, LGALS1, LGALS3, LITAF, LMNA, LRRFIP1, LYZ, MACC1, MANBA, MCTP1, METRNL, NAMPT, NFE2L2, NFKB1, PDE4B, PDE8A, PFKFB3, PLAUR, PLIN2, PLTP, PSD3, PTPN1, RBM47, RFTN1, RNF144B, RPS4Y1, S100A10, SDS, SELENOP, SERINC5, SIPA1L1, SLC16A10, SOCS3, SOD2, SRGAP1, STARD13, TCF4, TET2, TFRC, TGFBI, TNFAIP3, TNFAIP8, TRPS1, UTRN, VEGFA, VIM, VMP1, ZEB2, ZFYVE16

Column: 41467_2021_27018_MOESM5_ESM.xlsx-signature_genes_TAM_subsets-Unnamed_3
Caption: (classical CD14+ and nonclassical CD16+ monocytes) and five TAM subsets (Fig. 2a, Supplementary Fig. **3**)  Supplementary Data 3
Genes (100): ACTB, ADAR, APOC1, APOE, ARLN, ARPC3, AXL, B2M, BST2, C1QA, C1QB, C1QC, CALHM6, CD74, CFL1, CHMP5, CMPK2, CXCL10, CYBA, DRAP1, EIF2AK2, EPSTI1, GAPDH, GBP1, GLRX, GPR65, GRN, HLA-A, HLA-B, HLA-C, HLA-DPA1, HLA-DPB1, HLA-DQB1, HLA-DRA, HLA-DRB1, HLA-E, IFI16, IFI35, IFI44, IFI44L, IFI6, IFIT1, IFIT2, IFIT3, IFITM2, IFITM3, IRF7, ISG15, LAP3, LGALS3BP, LGALS9, LY6E, MARCKS, MNDA, MT2A, MX1, MX2, MYL6, NAGK, NMI, NPC2, OAS1, OAS2, OAS3, OASL, PARP14, PARP9, PFN1, PSMA4, PSMB8, PSMB9, PSME1, PTMA, RABGAP1L, RNF213, RPL35, RSAD2, S100A11, SAMD9, SAMD9L, SERF2, SHFL, SHISA5, SLC27A4, SP110, STAT1, TAP1, TMSB10, TMSB4X, TNFSF10, TNFSF13B, TRIM22, TUBA1B, TYMP, TYROBP, UBB, UBE2L6, UNC93B1, USP18, XAF1

Column: 41467_2021_27018_MOESM5_ESM.xlsx-signature_genes_TAM_subsets-Unnamed_4
Caption: (classical CD14+ and nonclassical CD16+ monocytes) and five TAM subsets (Fig. 2a, Supplementary Fig. **3**)  Supplementary Data 3
Genes (95): ANLN, ANP32B, ARHGAP11B, ASF1B, ASPM, ATAD2, AURKB, BARD1, BIRC5, CARHSP1, CCNB2, CDK1, CDKN2C, CDKN3, CENPE, CENPF, CENPK, CENPM, CENPP, CEP128, CEP55, CIT, CKAP2, CKAP2L, CKAP5, CKS1B, CKS2, CLSPN, DEK, DIAPH3, DTYMK, EZH2, FAM111A, FOXM1, GGH, GTSE1, H2AX, H2AZ1, H2AZ2, HMGB1, HMGB2, HMGN2, HMMR, HNRNPA2B1, HP1BP3, JPT1, KIF11, KIF14, KIF20B, KIFC1, KNL1, KPNA2, LMNB1, LSM5, MAD2L1, MELK, MKI67, MT-CO2, MZT2B, NCAPG2, NSD2, NUCKS1, NUF2, NUSAP1, POLQ, PRC1, PTTG1, RACGAP1, RAD21, RAD51AP1, RAN, RRM2, SGO2, SHCBP1, SKA2, SMC2, SMC4, STMN1, TACC3, TK1, TMEM106C, TMPO, TOP2A, TPX2, TUBA1B, TUBA1C, TUBB, TUBB4B, TYMS, UBE2C, UBE2S, USP1, VIM, XPO1, ZWINT

Column: 41467_2021_27018_MOESM8_ESM.xlsx-SE_DEGs-Supplementary_Data_6A_Siganture_genes_of_each_malignant_subset_in_SE_Related_to_Fig_4
Caption: according to their signature genes (Fig. 4a, b, Supplementary Fig. 5a–c, and Supplementary Data **6**)  Supplementary Data 6
Genes (82): ABI3BP, ADCY2, ADGRV1, ANKH, APOLD1, ARHGAP24, BMPER, CACNA1C, CACNA1E, CMYA5, CNKSR2, CNTNAP5, DDX17, DOCK3, DPP10, DSCAM, EFEMP1, EFNA5, EGLN3, EPHA5, FAM135B, FAT3, FGF13, FGF14, FIGN, FOXP1, GABRB1, GALNT13, GMPR, GRIK2, HDAC9, HOMER1, IL1RAPL1, KCNT2, KIAA0825, LENG8, LNPK, LPAR1, LRP1B, LUZP2, LYST, MALRD1, MAML3, MAST4, MYO3A, MYO7B, MYRIP, NCAM1, NKAIN2, NOVA1, PACRG, PCDH17, PCED1B, PDE10A, PDE1A, PDE3A, PDE4DIP, PDE8B, PDZRN4, PHYHD1, PLCB1, PLEKHA5, PNISR, PRKACB, PRR16, PRUNE2, PTPRD, PTPRK, RASA1, RBFOX1, RGS6, RNF19A, SHTN1, SPOCK1, SVEP1, TENM2, TENT2, THBS4, TRDN, VAT1L, WLS, ZNF536

Column: 41467_2021_27018_MOESM8_ESM.xlsx-SE_DEGs-Unnamed_1
Caption: according to their signature genes (Fig. 4a, b, Supplementary Fig. 5a–c, and Supplementary Data **6**)  Supplementary Data 6
Genes (97): ACTB, ACTG1, AEBP1, AGT, AHNAK, APLNR, APOE, APOO, AQP1, AQP4, B2M, BAIAP2L1, C3, CCL2, CD74, CD81, CKB, CLU, CRYAB, CST3, DBI, DEPP1, EEF1A1, EGR1, EIF1, EMP1, FAM107A, FBXO2, FOS, FTH1, FTL, GALNT15, GAPDH, GFAP, GJA1, H3-3B, HBA1, HBA2, HBB, HFM1, HLA-A, HLA-E, HSP90AA1, HSPB1, IFITM3, IGF2, IGFBP3, JUN, JUNB, JUND, LGALS1, METRN, MT-ATP6, MT-CO1, MT-CO2, MT-CO3, MT-CYB, MT-ND1, MT-ND2, MT-ND3, MT-ND4, MT-ND4L, MT-ND5, MT1X, MT2A, MT3, NAMPT, PEBP1, PMP2, PPIA, PRDX1, PSAP, PTGDS, RPL13, RPL15, RPL29, RPL32, RPL4, RPL41, RPL7, RPS15, RPS19, RPS27A, RPS9, S100A10, S100A6, S100B, SERF2, SOD2, SRP14, TMSB10, TMSB4X, TPT1, TUBA1A, UBC, VIM, ZFP36L1

Column: 41467_2021_27018_MOESM8_ESM.xlsx-SE_DEGs-Unnamed_2
Caption: according to their signature genes (Fig. 4a, b, Supplementary Fig. 5a–c, and Supplementary Data **6**)  Supplementary Data 6
Genes (96): ADGB, AGBL4, ARMC3, C6orf118, CCDC146, CCDC30, CCDC39, CCDC40, CFAP157, CFAP221, CFAP251, CFAP299, CFAP43, CFAP44, CFAP46, CFAP47, CFAP52, CFAP54, CFAP61, CFAP69, CFAP70, CFAP73, CFAP96, CMSS1, CRB1, CSMD3, CSPP1, DCDC1, DNAAF1, DNAAF11, DNAH11, DNAH12, DNAH5, DNAH6, DNAH7, DNAH9, DNAI1, DNAI3, DNAI4, DNAI7, DRC3, DRC8, DTHD1, DYNC2H1, DYNLT5, EFCAB6, FANK1, FBXL13, FHAD1, FRMD5, FRMPD2, GRIN2A, HYDIN, IL16, KCNMB2, KIAA0825, LMNTD1, LRGUK, LRRC9, LRRIQ1, MOK, NEK10, NEK11, NEK5, ODAD2, PACRG, PAMR1, PPP1R42, RFX2, RFX3, ROPN1L, SDK1, SERPINI2, SHANK2, SLC47A2, SLC9C2, SPAG16, SPAG17, SPATA17, SPATA6L, SPEF2, STK33, STRBP, SYNE1, TEKT1, TMEM232, TSGA10, TTC29, TTLL5, TTLL9, UBE3D, ULK4, VWA3A, VWA3B, WDR49, ZBBX

Column: 41467_2021_27018_MOESM8_ESM.xlsx-SE_DEGs-Unnamed_3
Caption: according to their signature genes (Fig. 4a, b, Supplementary Fig. 5a–c, and Supplementary Data **6**)  Supplementary Data 6
Genes (88): ACSBG1, ADCY2, ADCY8, ADRA1A, AKAP6, AQP4, ARHGAP42, CACNA1C, CACNA2D3, CAMK2A, CDC14A, CERS6, CMYA5, CPEB4, CSMD2, CTTNBP2, DAPK1, DCLK1, DENND2A, DGKI, DLGAP1, DNAJC6, DOCK3, DOCK5, EFEMP1, EFNA5, ENTREP2, EPB41L3, ERBIN, FAT3, FGF1, FGF13, FREM1, FRMD5, GALNT17, GFAP, GLYATL2, GPM6B, GRIA3, GRIK2, GRIN2A, GYG2, HS6ST3, ITGBL1, KCNH1, KIAA1217, KSR2, LDB2, LHFPL3, LUZP2, MAOB, MAP4, MATN2, MSI2, MYO5C, NALCN, NFIA, NOS1AP, NRXN3, NTM, NTNG1, NTRK3, PAMR1, PBX3, PDZRN4, PID1, PPP2R2B, RYR3, SAMD4A, SEMA6D, SERPINI2, SGSM1, SH3PXD2B, SIPA1L2, SLC22A4, SLCO3A1, SORBS1, SPARCL1, ST6GAL1, STK32A, SVIL, TENM2, TENM4, THBS4, TMEM163, TRPM3, WDR49, XKR4

Column: 41467_2021_27018_MOESM8_ESM.xlsx-SE_DEGs-Unnamed_4
Caption: according to their signature genes (Fig. 4a, b, Supplementary Fig. 5a–c, and Supplementary Data **6**)  Supplementary Data 6
Genes (92): ADAMTSL3, ADAR, ADGRL3, ANK2, APOL6, AQP4, ATP10A, AUTS2, B2M, BMP2K, CACNB2, CADM2, CCND3, CELF2, CHL1, CMPK2, CNTN1, COL4A2, CPEB3, DDX60, DDX60L, DTNA, DTX3L, EIF2AK2, EPSTI1, FRMPD4, GBP1, GCA, GPC5, GRIA1, HBG2, HELZ2, HERC5, HERC6, IFI16, IFI35, IFI44, IFI44L, IFI6, IFIH1, IFIT1, IFIT2, IFIT3, ISG15, JAK2, LAP3, LIPA, MX1, NEBL, NLRC5, NPAS3, OAS1, OAS2, OAS3, OASL, PARD3, PARP12, PARP14, PARP9, PCDH9, PLEKHA4, PLSCR1, PML, PNPT1, PPM1K, RIGI, RNF213, ROBO1, RSAD2, SAMD9L, SAMHD1, SCLT1, SHFL, SMIM14, SP100, SP110, SPATS2L, STAT1, STAT2, TENT5A, TRIM14, TRIM22, TRIM25, TRIM5, USP18, WARS1, WASHC4, WDR49, XAF1, ZC3HAV1, ZCCHC2, ZNFX1

Column: 41467_2021_27018_MOESM8_ESM.xlsx-SE_DEGs-Unnamed_5
Caption: according to their signature genes (Fig. 4a, b, Supplementary Fig. 5a–c, and Supplementary Data **6**)  Supplementary Data 6
Genes (94): ABLIM1, ACTN1, AFTPH, ARHGEF3, ARID5B, ASAP3, B4GALT5, BAALC, BACH2, BNC2, C3, CD44, CLIC4, CLIP1, CLU, CNN3, COLEC12, DENND2B, DENND4A, DGKD, DST, DTNA, ELL2, ELOVL5, EMP1, ERBIN, ETV6, EVA1C, F3, FAM20C, FN1, FYN, GALNT15, GAP43, GBP2, GEM, HRH1, IFI16, IL1R1, IL6R, IMMP2L, ITPKB, ITPKC, KAZN, LDLR, LMNA, LPAR1, LRIG1, MACF1, MAN1C1, MAP2K3, MAPK4, MAPRE2, MFHAS1, MIDN, MRTFB, MSN, NAMPT, NAV2, NFIL3, NOD1, NRCAM, OSMR, PAM, PFKFB3, PPFIA1, PRKCA, PROS1, RALGDS, RFTN1, SAMD4A, SCARA3, SERPING1, SLC2A3, SLC39A14, SMC5, SOD2, SORBS1, SPSB1, ST8SIA1, STAT3, STK40, TENM4, TGFBR2, TNC, TPST1, TRIO, TXNRD1, VCL, WTAP, WWTR1, YBX3, ZFYVE28, ZNRF2

Column: 41467_2021_27018_MOESM8_ESM.xlsx-SE_DEGs-Unnamed_6
Caption: according to their signature genes (Fig. 4a, b, Supplementary Fig. 5a–c, and Supplementary Data **6**)  Supplementary Data 6
Genes (97): AASS, ARHGEF12, ARID5B, ARIH1, ATF3, ATP1B3, BACH2, BCL6, BTG2, CCND2, CCNH, CCNL1, CLIC4, CNN3, CPEB2, DLC1, DLG5, DUSP1, EGR1, ELOVL5, EMP1, ETV6, F3, FAT1, FOS, FOSB, FOSL2, FOXO1, GADD45B, GALNT18, GEM, HLA-E, HSPA9, HSPD1, IDI1, IFFO2, IFI16, JARID2, JUNB, LDLR, LMNA, MAFF, MAPK4, MCL1, MEF2D, MIDEAS, MIDN, MRTFA, MT2A, MTCH1, NAMPT, NCOR2, NDEL1, NFATC2, NR4A1, NR4A2, NR4A3, NTRK2, NUP98, PDE10A, PDE7B, PDLIM3, PER1, PFKFB3, PFKP, POLR2A, POR, PRKCA, RNF122, SAMD4A, SAT1, SIK1, SIK2, SIK3, SKI, SLC38A1, SPAG9, SRSF7, STAT3, STK24, STK40, STOM, SYAP1, TIPARP, TLE3, TMEM41B, TPM4, TPST1, TSC22D2, VGLL4, YBX3, YWHAZ, ZFAND5, ZFP36, ZFP36L1, ZHX2, ZSWIM6

Column: 41467_2021_27018_MOESM8_ESM.xlsx-SE_DEGs-Unnamed_7
Caption: according to their signature genes (Fig. 4a, b, Supplementary Fig. 5a–c, and Supplementary Data **6**)  Supplementary Data 6
Genes (93): ABCA8, ACAN, ACSS3, ADAM22, ADGRB3, ADGRL3, ANK2, ANKRD28, ATOSA, BLTP1, BMP2K, BNC2, C8orf34, CAB39L, CACNA2D1, CACNB2, CADM2, CBLB, CDH20, CELF2, CNTN1, CNTN5, CNTN6, CNTNAP5, COL16A1, COL21A1, COL24A1, COL4A5, CST3, DGKB, DOK6, ECM2, EHBP1, ERBB4, FGFR3, FRMD4B, FRMD6, FRMPD4, GABRG1, GPC6, GPM6A, GRAMD2B, GRIA1, GRIN3A, HIF3A, HNMT, IMMP2L, KANSL1L, KCND2, KLHL8, LAMA2, LGI1, LYPD6, MAGI2, MAP2, MGAT4C, NALCN, NCAM2, NPAS3, NR3C2, NRG3, PARD3, PARD3B, PCDH9, PDE4D, PDGFC, PIEZO2, PON2, PPP1R12A, PRKAG2, PTCHD4, PTPRG, PTPRQ, RELN, RFTN2, RHOBTB3, ROBO1, RPS6KA5, SAMD3, SATB2, SEMA3A, SGCZ, SLC16A9, SLC44A1, ST6GALNAC3, STK32A, STXBP5L, SYNE1, SYTL4, TOX, TSHR, USP53, WDR17

Column: 41467_2021_27018_MOESM8_ESM.xlsx-SE_DEGs-Unnamed_8
Caption: according to their signature genes (Fig. 4a, b, Supplementary Fig. 5a–c, and Supplementary Data **6**)  Supplementary Data 6
Genes (92): ADAMTS9, ADAMTSL3, ADCY8, ADGRB3, ADGRL3, ANK2, ANKFN1, ASTN1, ASTN2, ATP13A4, AUTS2, B3GAT2, BMP7, BRINP1, BRINP2, C8orf34, CADM2, CAMK2G, CASK, CCDC136, CDH22, CHL1, CHPT1, CNTN1, CST3, CTNNA2, CTNND2, CYP4F12, DAAM2, DCLK1, DCLK2, DGKB, DGKG, EMID1, EYA2, EYS, GLIS3, GNPTAB, GPC5, GPM6A, GRAMD1C, GRAMD2B, GRID1, HEPN1, HIP1R, ITPR2, JAKMIP2, KCND2, KCNH8, KCNMA1, LPAR3, LSAMP, MAPK10, MINK1, MYBPC1, NAA11, NALF1, NEBL, NFASC, NKAIN3, NPAS3, NRXN3, NTM, PBX1, PCDH9, PHYHIPL, PITPNC1, PRR5L, PSD2, PTPRG, RANBP3L, REV3L, RFTN2, RHBDL3, RNF150, ROBO2, RORA, SCD5, SGCD, SHROOM3, SLC25A48, SLC39A11, SMOC1, SNTG1, SOX5, SPTBN1, STXBP5L, SYCP3, TESK2, TSHR, ZBTB20, ZHX3

Column: 41467_2021_27018_MOESM8_ESM.xlsx-SE_DEGs-Unnamed_9
Caption: according to their signature genes (Fig. 4a, b, Supplementary Fig. 5a–c, and Supplementary Data **6**)  Supplementary Data 6
Genes (83): ABTB3, ACSBG1, ADARB1, ADGRV1, ANKFN1, APBA2, ARHGEF17, BCL2, C2orf72, CACNA1B, CAMK2B, CAMK2G, CATSPERT, CCDC85A, CMTM4, COL8A1, COLEC12, CORO2B, CSMD1, CTNNA3, CYYR1, DCHS2, DKK3, DLG2, DMD, DNAAF9, DNER, DNM1, DTX1, DYNC1I1, EPHA5, EPHB1, GALNT17, GAREM1, GNG12, GPT2, GRIK4, HOXD3, IGFN1, IL33, KCNMA1, KCNMB2, KLHDC8A, LAMA1, LNPK, MAX, MBP, MCOLN2, ME1, MOXD1, MYO7B, NCAM1, NKD1, NRP2, OPCML, PHLDB1, PID1, PIK3C2A, PLPP3, PTCH1, PTPRK, RASA4B, RASGEF1A, RBMS3, RRAGD, SCN7A, SEMA3D, SETBP1, SHROOM3, SLC35F1, SLC6A11, SMOC1, SNX31, SP100, ST3GAL5, ST8SIA1, TAB2, TP63, UTRN, WLS, WNK2, WWC1, ZNF81

Column: 41467_2021_27018_MOESM8_ESM.xlsx-EPN_DEGs-Supplementary_Data_6B_Siganture_genes_of_each_malignant_subset_in_EPN_Related_to_Fig_4
Caption: according to their signature genes (Fig. 4a, b, Supplementary Fig. 5a–c, and Supplementary Data **6**)  Supplementary Data 6
Genes (94): ADCY2, ADGB, ADGRV1, AGBL4, AKT3, ANK2, ANKFN1, ARHGAP21, ARMC3, ATXN1, C8orf34, CADPS2, CCDC30, CDHR3, CEP126, CFAP221, CFAP299, CFAP43, CFAP44, CFAP54, CFAP70, CLSTN2, CSPP1, CSRNP3, CTNNA2, CTNND2, DCDC1, DMD, DNAH11, DNAH5, DNAH6, DNAH7, DNAI4, DOCK5, DOCK7, DPP10, DST, DTHD1, ERICH3, FAT3, FER, FHOD3, FRMD5, FUT9, GLIS3, GRIA1, GRIN2A, HFM1, HYDIN, IMMP2L, KCNMA1, KCNMB2, KIAA0825, LMNTD1, LRP1B, LRRC9, LRRIQ1, MAGI2, MAPK10, NEBL, NEGR1, NEK11, NPAS3, NRG1, NRG3, ODAD2, PACRG, PARD3B, PDE4B, PLEKHA5, PPP1R12B, PRKG1, PTPRG, RFX3, RORA, SDK1, SEMA3A, SLC9C2, SORBS1, SOX6, SPAG17, SPEF2, STK33, SYNE1, TMEM108, TMEM232, TSGA10, TTC6, UBE3D, ULK4, WDPCP, WDR49, ZBBX, ZBTB20

Column: 41467_2021_27018_MOESM8_ESM.xlsx-EPN_DEGs-Unnamed_1
Caption: according to their signature genes (Fig. 4a, b, Supplementary Fig. 5a–c, and Supplementary Data **6**)  Supplementary Data 6
Genes (99): ACTB, ACTG1, APOO, AQP1, ATP5F1E, BAIAP2L1, BEX1, BTF3, CD151, CD63, CFAP126, CFL1, CHCHD3, COMMD6, COX7C, COXFA4, EEF1A1, FAU, GABARAPL2, GAPDH, GATM, HNRNPA1, HOXA7, IFI27L2, ITM2B, ITM2C, LAMTOR5, LDHB, LY6H, MDK, MGST3, MYL6, NAXE, OOEP, OST4, PARK7, PLEKHA7, PLEKHB1, POLR2L, PPIA, PRDX6, PTMS, PTN, RPL10, RPL13, RPL13A, RPL15, RPL19, RPL23A, RPL27A, RPL29, RPL32, RPL34, RPL35, RPL35A, RPL36, RPL37A, RPL4, RPL41, RPL5, RPL6, RPL7, RPL7A, RPL8, RPLP0, RPLP1, RPLP2, RPS13, RPS14, RPS15, RPS16, RPS19, RPS23, RPS24, RPS25, RPS27A, RPS3, RPS6, RPS8, S100B, SERF2, SKP1, SLC25A6, SLC27A4, SPARC, SPCS2, SRP9, STMN1, TIMP1, TMA7, TMSB4X, TPI1, TPT1, TUBA1A, TUBA1B, TUBB, TXNRD1, UBB, YBX1

Column: 41467_2021_27018_MOESM8_ESM.xlsx-EPN_DEGs-Unnamed_2
Caption: according to their signature genes (Fig. 4a, b, Supplementary Fig. 5a–c, and Supplementary Data **6**)  Supplementary Data 6
Genes (97): ACTB, ACTG1, ANAPC11, APOLD1, AQP1, ASRGL1, BIRC5, BRIP1, BTG3, CARHSP1, CBX3, CDK4, CDKN3, CENPF, CENPH, CENPK, CENPP, CFL1, CKAP2, CKS2, CLSPN, CSTF3, DBI, DEK, DTYMK, EIF4A1, EZH2, GAPDH, GGH, H2AX, H2AZ1, H2AZ2, HELLS, HINT1, HMGB1, HMGB2, HMGN1, HMGN2, HNRNPA1, HNRNPA2B1, HNRNPR, HSP90B1, ILF2, ITM2B, KPNB1, LDHA, LMNB1, LSM5, MAD2L1, MARCKSL1, MCM7, MDK, MKI67, MT2A, MYO3A, NAP1L1, NUCKS1, NUDT1, NUSAP1, PAFAH1B3, PBK, PCNA, PFN1, PPIA, PRC1, PSIP1, PTMA, PTMS, PTN, PTTG1, RAD51AP1, RAN, RDX, RHEB, RPLP0, RPLP1, RPN2, SLC25A5, SMC2, SMC4, SNRPB, SNRPD1, SNRPG, SRSF2, STMN1, THY1, TMEM106C, TMPO, TMSB10, TMSB4X, TPI1, TUBA1B, TUBB, TYMS, UBE2T, YBX1, YWHAQ

Column: 41467_2021_27018_MOESM8_ESM.xlsx-EPN_DEGs-Unnamed_3
Caption: according to their signature genes (Fig. 4a, b, Supplementary Fig. 5a–c, and Supplementary Data **6**)  Supplementary Data 6
Genes (99): ACTB, ACTG1, ADAR, ATP5F1E, ATP5MG, B2M, BST2, CFAP126, CFAP276, CHMP5, CMPK2, COX7B, DDX60, DDX60L, DKK3, DTX3L, DYNLT1, EIF2AK2, EPSTI1, FAU, FBLN5, GAPDH, GBP1, HELZ2, HERC5, HERC6, HLA-B, HLA-C, HLA-E, HSBP1, IFI27, IFI27L2, IFI35, IFI44, IFI44L, IFI6, IFIH1, IFIT1, IFIT2, IFIT3, IFITM3, IRF7, ISG15, ITM2B, LAP3, LGALS3BP, LY6E, MGST3, MT2A, MX1, MYL6, NMI, OAS1, OAS2, OAS3, PARP14, PARP9, PATL2, PLAAT4, PLEKHB1, PLSCR1, PLTP, PNPT1, PSMB8, PSMB9, PSME1, PTMA, RIGI, RPL27A, RPL34, RPL36, RPLP2, RSAD2, RTP4, SAMD9, SAMD9L, SAMHD1, SERPING1, SHFL, SHISA5, SLC27A4, SP100, SP110, STAT1, STAT2, TAP1, TMSB10, TMSB4X, TRIM22, TRIM69, TRMT112, TUBA1A, UBB, UBE2L6, UNC93B1, UQCRQ, XAF1, ZC3HAV1, ZNFX1

Column: 41467_2021_27018_MOESM8_ESM.xlsx-EPN_DEGs-Unnamed_4
Caption: according to their signature genes (Fig. 4a, b, Supplementary Fig. 5a–c, and Supplementary Data **6**)  Supplementary Data 6
Genes (97): ADAMTS9, AFF4, ARIH1, ATF3, ATP1B3, B2M, B3GNT5, BACH2, BCL6, BHLHE40, BTG1, BTG2, CCNH, CCNL1, CDC14B, CDKN1A, CEBPD, CNN3, CREB5, CREM, CRY1, CSNK1A1, CSRNP1, DDIT3, DDX3X, DENND4A, DUSP1, EGR1, ETV6, EVA1C, FBXO32, FOS, FOSB, FOSL2, GADD45B, GYG2, HES1, HLA-E, HOMER1, HSPB8, IER2, IRF1, JUN, JUNB, KLF10, KLF2, KLF6, LMNA, MAFF, MCF2L2, MCL1, MIDN, MSI2, MSN, NAMPT, NEDD9, NFATC2, NFIL3, NR4A1, NR4A2, NR4A3, NTRK2, PDLIM3, PER1, PITPNC1, PNRC1, POLR2A, PPP1R15A, RAB11A, RFX4, RHOB, RNF19A, RUNX1, SAMD4A, SIK1, SIK2, SIK3, SINHCAF, SLC25A25, SOCS2, SOCS3, SQSTM1, STAT3, STK24, TGIF1, TIPARP, TPST1, TYW1, UBC, VCL, WWTR1, YBX3, ZFP36, ZFP36L1, ZHX2, ZNF331, ZSWIM6

Column: 41467_2021_27018_MOESM8_ESM.xlsx-EPN_DEGs-Unnamed_5
Caption: according to their signature genes (Fig. 4a, b, Supplementary Fig. 5a–c, and Supplementary Data **6**)  Supplementary Data 6
Genes (93): ABCA1, ADCY8, ADM, ALDOA, ARB2A, ARMC9, ARRDC3, BHLHE41, BNIP3, BNIP3L, BRI3, BTG1, CA9, CAMK2N1, CCDC107, CCDC71L, CCDC85A, CD44, CEBPD, COLEC12, DDIT4, DDX18, DTNA, EEF2, EFEMP1, EGLN3, EIF1, ENO1, ENO2, FAM162A, FGFR1, FTL, GAPDH, GFAP, GLIS3, GOLGA4, GRID1, HILPDA, HK2, HLA-B, IARS1, IER5L, IMMP2L, JUND, KDM3A, KDM4C, KHDRBS3, LDHA, LPAR1, MARCKS, MT-ND1, MT-ND6, NDRG1, NDUFAF2, NOL3, NPM1, NRXN3, NSA2, NSMCE2, NUPR1, OGFRL1, OSMR, P4HA1, PABPC1, PAM, PDK1, PFKP, PGAM1, PGK1, PKM, PLCXD3, PNRC1, RAPGEF4, RNMT, ROBO2, RTN4, SAT1, SCD, SLC16A3, SLC2A3, SPP1, SQSTM1, ST8SIA4, TPI1, TSHZ2, USP14, VEGFA, VEGFB, VIM, VMP1, XKR6, YBX3, ZFP36L1

Column: 41467_2021_27018_MOESM8_ESM.xlsx-EPN_DEGs-Unnamed_6
Caption: according to their signature genes (Fig. 4a, b, Supplementary Fig. 5a–c, and Supplementary Data **6**)  Supplementary Data 6
Genes (97): ACYP1, AK1, ALDH3A1, ANKRD66, ANXA2, ARHGAP18, ATP5IF1, C11orf97, C14orf180, CABCOCO1, CALM1, CAPS, CAPSL, CCDC146, CCDC78, CD164L2, CFAP144, CFAP157, CFAP210, CFAP300, CFAP43, CFAP53, CFAP73, CFAP90, CFAP95, CIB1, CIBAR2, CIMAP3, CIMIP1, CKB, COPRS, CSMD3, DNAAF1, DNAH10, DNAH12, DNAH3, DNAH9, DNAI2, DNALI1, DPCD, DPY30, DRC10, DRC12, DRC3, DYDC2, DYNLL1, DYNLRB2, EFHC1, FABP7, FAM174A, FAM229B, FBXO15, FOLR1, FTH1, HMGN3, HOATZ, IFT22, IFT57, IFTAP, IGFBP7, IK, LRRC46, LRTOMT, MORN2, MORN5, MOSPD1, NKX6-1, NME5, NNAT, NUDC, OSCP1, P4HTM, PERP, PIERCE1, PPP1R42, PRDX5, ROPN1L, RSPH1, RSPH9, RUVBL1, S100A10, S100A11, S100A6, SLC47A2, SNTN, SPA17, SPAG8, SPATA18, SPMIP6, TEKT1, TPPP3, TUBB4B, TXN, UQCRB, WDR38, WDR54, ZMYND10
